Paper: PMC3205141
Source: Rummagene, which extracts columns of genes from supplementary tables. Genes are given as human symbols even where the study used another organism, and not in the table's order.

Column: ijn-6-2469.nxml--Formulations
Caption: of ME1 to ME9 were determined for various surfactants and cosurfactants, as listed in **Table 1**  Compositions and drug loadings of microemulsions ME1–ME9ME1ME2ME3ME4ME5ME6ME7ME8ME9
Genes (5): ME3 ME1 FAT1 PCDHGB7 ME2
